Paper: PMC3388775
Gene lists read by software from the paper's tables and supplementary files (Rummagene). Names were converted to human gene symbols, whatever the organism studied; row order is not kept.

Column: v1.xml-Table_1-Gene_symbol
Genes (34): ACTB, SAYSD1, HS3ST5, NQO1, WHRN, NMNAT3, SYT17, MMP13, MGP, RALGAPA2, CRABP1, TACC2, HPSE, ACKR3, DCTD, HES1, PRTN3, CIRBP, ACYP2, TMEM14A, PDLIM5, CSN3, MYOT, SLC25A30, STOX2, SPRY4, DENND2A, EGR1, PWWP3B, TEX11, S100A3, AK1, SPDYA, VDR
